Gene lists read by software from the paper's tables and supplementary files (Rummagene). Names were converted to human gene symbols, whatever the organism studied; row order is not kept.

Genes (5): GAPDH NEFL NGF NEFM PCNA
Column: ijms-23-06362.nxml--Species
Caption: genes are located in neurons, the chicken sequences of these genes were studied (see **Table 2**)  Primer sequences for the chicken and rat target genes that were studiedChicken(Gallus Gallus)NF-LNF-MGAP 43S100βPCNAGAPDHRat(Rattus norvegicus)NGF

Paper: PMC9223746
